Paper: PMC5425619
Gene lists read by software from the paper's tables and supplementary files (Rummagene). Names were converted to human gene symbols, whatever the organism studied; row order is not kept.

Column: mmc2.xlsx-adipose_subqd_difference_1_7fol-Table_S1
Caption: abundance in primary adipocytes versus ASC adipocytes at a 0.1% false discovery rate (FDR) (**Table S1**)  Table S1. Genes with at Least 1.7-Fold Higher Abundance in Primary Adipocytes versus ASC Adipocytes at a 0.1% False Discovery Rate, Related to Figure 1
Genes (1626): A2M, AAMDC, ABCA3, ABCA5, ABCA6, ABCA8, ABCA9, ABCC6, ABHD1, ABHD14B, ABLIM1, ACAD9, ACADL, ACKR1, ACKR3, ACOT4, ACP5, ACSM5, ACSS3, ACVR1C, ADA2, ADAMTS18, ADAP2, ADCY4, ADCY6, ADGRA2, ADGRF5, ADGRG6, ADGRL1, ADGRL4, ADH1C, ADHFE1, ADIRF, ADRA2A, ADRB1, ADRB2, AGL, AHNAK, AIF1, AIF1L, AIG1, AKAP1, AKR7A3, ALDH1A1, ALDH2, ALDH4A1, ALDH5A1, ALDH6A1, ALDOC, ALOX5, ALOX5AP, ALPK3, AMIGO2, AMOT, AMOTL2, AMT, ANG, ANGPT1, ANK3, ANKDD1A, ANKRD29, ANKRD30A, ANKRD46, ANKS1A, ANO1, ANO3, ANOS1, ANXA11, ANXA3, AOPEP, APBB2, APLNR, APOD, APOL3, APOLD1, AQP1, AQP7, AR, ARAF, ARAP2, ARC, ARHGAP10, ARHGAP15, ARHGAP25, ARHGAP30, ARHGAP31, ARHGAP42, ARHGAP45, ARHGAP5, ARHGAP9, ARHGDIB, ARHGEF15, ARHGEF17, ARHGEF28, ARHGEF37, ARHGEF40, ARHGEF6, ARID5A, ARL2, ARL5B, ARNT, ARRB1, ARRDC3, AS3MT, ASAP2, ASB9, ASPN, ASPNAT, ASRGL1, ATF3, ATF7IP, ATG14, ATP1A2, ATP6V0E2, ATP9A, ATXN1, ATXN1L, AVPI1, AZGP1, B3GALT4, B3GNT5, B4GALT6, BAD, BAZ2B, BCL2A1, BCL3, BCLAF3, BEX5, BGLAP, BHLHE40, BHMT2, BICRAL, BIRC3, BLVRB, BMP2, BMP4, BOK, BRD1, BRD2, BRD3, BSDC1, BST2, BTBD6, BTBD8, BTG2, BTN3A1, BTN3A2, BTNL9, C11orf96, C14orf180, C16orf54, C16orf89, C1QA, C1QB, C1QC, C1QTNF3, C1QTNF7, C1orf115, C1orf162, C1orf198, C1orf226, C1orf54, C22orf39, C3AR1, C5AR1, C8orf34, CA4, CAB39L, CACHD1, CADM1, CADM2, CADPS2, CALB2, CALCOCO1, CALM1, CAP2, CAPNS1, CARD16, CARD8, CASC3, CASKIN2, CASQ1, CASQ2, CAVIN2, CBX7, CBY1, CC2D1B, CCDC107, CCDC12, CCDC125, CCDC170, CCDC178, CCDC28A, CCDC3, CCDC50, CCDC68, CCDC69, CCDC85A, CCDC88C, CCL13, CCL18, CCL2, CCL4, CCL5, CCL8, CCM2L, CCNL1, CCR1, CCRL2, CD14, CD163, CD200, CD2BP2, CD300LG, CD34, CD37, CD53, CD69, CD74, CD83, CD86, CD93, CDC42BPA, CDC42BPB, CDC42EP5, CDH13, CDH5, CDK5RAP3, CDKN1B, CDKN1C, CDKN2B, CDR2L, CEBPA, CEBPD, CELF6, CEMIP2, CENATAC, CEP112, CEP126, CEP68, CETP, CFAP70, CFD, CFLAR, CGNL1, CH25H, CHD1, CHD7, CHID1, CHIT1, CHLSN, CHST15, CHSY1, CIB2, CIDEA, CIMAP1B, CLDN5, CLDND2, CLEC10A, CLEC14A, CLEC1A, CLEC4A, CLEC7A, CLIC2, CLK1, CLMP, CLSTN2, CLU, CMA1, CMPK2, CMTM8, CNFN, CNOT12, CNRIP1, CNTN6, COBLL1, COL15A1, COLEC11, COLEC12, COPG2, COPRS, COQ8A, COX7A1, COXFA4L2, CPA3, CPB1, CPEB3, CPED1, CPLX1, CPM, CPNE2, CPVL, CRACR2B, CREB5, CREBRF, CRELD1, CRHBP, CRIP1, CRIP2, CRTC3, CRY1, CRY2, CRYAB, CRYBG3, CSF1R, CSF2RB, CSF3, CSN1S1, CSNK2A2, CSPG4, CSRNP1, CSRP2, CSTA, CTDSP1, CTF1, CTIF, CTNNBIP1, CTNND1, CTPS2, CTSF, CTSH, CTSS, CTSZ, CTTNBP2, CUEDC1, CWF19L2, CX3CL1, CX3CR1, CXCL10, CXCL14, CXCL16, CXCL2, CXCL3, CXCL8, CXCL9, CXCR4, CYB561A3, CYB5D1, CYBA, CYBB, CYP46A1, CYP4B1, CYP4X1, CYP4Z1, CYS1, CYTIP, CYYR1, DAAM1, DAAM2, DAB2IP, DACH1, DAPK2, DCHS1, DDAH2, DDR2, DDX23, DDX60, DEFB1, DEFB132, DENND2A, DENND2D, DENND4B, DENND6A, DEPP1, DGAT1, DGKZ, DGLUCY, DHDDS, DHRS1, DHRS3, DHRS9, DIAPH2, DICER1, DIPK1A, DIPK1B, DIS3L, DKK2, DLC1, DLEC1, DLG1, DLL1, DMD, DMGDH, DMRT2, DMRT3, DMTN, DNAJA4, DNAJB1, DNAJB6, DNASE1L1, DNASE1L3, DNM1, DOCK2, DOCK4, DOCK6, DOCK8, DOK2, DPEP2, DPT, DPY19L2, DPYSL3, DSC2, DSG2, DUSP1, DUSP2, DUSP22, DUSP5, DUSP6, DYNLT5, DZIP1L, EBF1, EBLN2, ECHDC3, ECM2, ECRG4, ECSCR, EEF2K, EEIG2, EFCAB12, EFEMP1, EFNA1, EFNA5, EFNB2, EFS, EGFL6, EGFL7, EGR1, EGR2, EGR3, EHD1, EHD2, EHD4, EHHADH, EIF1, EIF4A2, ELF1, ELMO1, ELMOD3, ELOVL7, ELP3, EMCN, EML3, EMP1, ENPEP, ENPP1, ENPP2, ENPP3, ENPP4, EOGT, EPAS1, EPB41L1, EPB41L2, EPB41L4A, EPB41L4B, EPB42, EPHA2, EPHX1, EPHX2, EPS15, ERAP1, ERAP2, ERBB4, EREG, ERF, ERG, ERO1B, ESAM, ESRRG, ESYT1, ETS2, EVA1C, EVI2A, EVI2B, EXOC3, EZH1, EZR, F11R, F13A1, F8, FADS3, FAH, FAM107A, FAM107B, FAM110C, FAM110D, FAM13A, FAM13C, FAM149A, FAM162B, FAM184A, FAM193B, FAM234A, FAM241B, FAT2, FAXDC2, FBP1, FBRSL1, FBXL5, FBXL7, FBXW4, FCER1A, FCER1G, FCGBP, FCGR2B, FCN2, FCN3, FERMT3, FES, FEZ2, FGD5, FGF1, FGFBP2, FGL2, FHIP1B, FILIP1L, FKBP2, FLOT1, FLT1, FMNL2, FMO2, FMO3, FMOD, FNBP1L, FNDC1, FNIP2, FOLR2, FOS, FOSB, FOSL2, FOXC1, FOXJ3, FOXN3, FOXO1, FOXO4, FOXP1, FREM1, FRMD3, FRMD4B, FRY, FSTL3, FUCA1, FUOM, FUT1, FXYD1, FXYD6, GAB2, GABARAPL1, GABBR1, GABRE, GADD45B, GALNT18, GARNL3, GARRE1, GAS2L1, GASK1B, GATA3, GATA6, GATAD2B, GATB, GATM, GBP1, GBP4, GCHFR, GCOM1, GDA, GDPD5, GEM, GFOD1, GGTA1, GIMAP1, GIMAP2, GIMAP4, GIMAP5, GIMAP6, GIMAP7, GJA1, GJA4, GKAP1, GLCCI1, GLYAT, GMFG, GNA15, GNAI1, GNAI2, GNAL, GNAZ, GNG11, GNG7, GNLY, GPBP1, GPC3, GPC5, GPI, GPIHBP1, GPKOW, GPLD1, GPR146, GPR155, GPR160, GPR171, GPR183, GPR34, GPR4, GPRC5A, GPRC5C, GPX3, GRIPAP1, GRK3, GRTP1, GSDMB, GSE1, GSTM5, GTF2B, GUCY1A1, GYG2, GYS2, GZMA, GZMB, GZMH, H1-10, H3-3B, H4C3, HAS1, HAUS4, HBB, HBEGF, HBP1, HCK, HCLS1, HCST, HDHD3, HECA, HECTD3, HECW2, HELB, HEPACAM, HES1, HES4, HEY1, HIGD1B, HIP1, HIPK2, HIRA, HIVEP2, HLA-DMB, HLA-DPA1, HLA-DPB1, HLA-DQA1, HLA-DQB1, HLA-DRA, HLA-DRB1, HLA-E, HLF, HLX, HMBOX1, HMCN1, HMGB1, HMGB2, HNRNPUL1, HOGA1, HOOK2, HOXB7, HPCAL1, HPGDS, HRCT1, HSD17B1, HSPA12A, HSPA1A, HSPA1B, HSPA6, HSPB6, HSPB7, HSPB8, HYCC2, HYI, ICAM1, ICAM2, ICAM4, IDNK, IER2, IER3, IER5, IFFO2, IFI27, IFI30, IFI35, IFI44L, IFIH1, IFIT2, IFIT3, IFITM1, IFT54, IGDCC4, IGFBP2, IGFBP5, IGSF10, IGSF6, IL10RA, IL15, IL18, IL18BP, IL6, IL6R, ILK, IMPA2, INHBB, INMT, INO80C, INPP5K, IQCN, IQGAP2, IQSEC1, IRAG2, IRF1, IRF7, IRF8, IRF9, IRS2, ISG20, ITGA7, ITGAM, ITGB1BP1, ITGB2, ITK, ITM2A, ITPKB, ITPKC, ITPRIP, ITSN1, IVNS1ABP, JAG2, JAM2, JCAD, JCHAIN, JDP2, JMJD1C, JUN, JUNB, JUND, JUP, KANK3, KANK4, KAT2B, KAT6A, KAZN, KBTBD3, KCNB1, KCNE3, KCNJ8, KCNS3, KCTD12, KDM3B, KDM6B, KDM7A, KDR, KHDRBS3, KIAA0040, KIF13B, KIF1C, KIF25, KIF26A, KIT, KL, KLB, KLF10, KLF11, KLF2, KLF4, KLF6, KLF8, KLF9, KLHDC10, KLHDC9, KLHL15, KLHL24, KLHL31, KLHL5, KLRF1, KMT2E, KMT5B, LAIR1, LAMA5, LAMB2, LAPTM5, LCP1, LCP2, LDAF1, LDB2, LDLRAD4, LENG8, LEP, LGALS2, LGALSL, LGI4, LGMN, LGR4, LHCGR, LHPP, LILRB2, LILRB5, LIMCH1, LIMS2, LIPE, LITAF, LMCD1, LMO2, LMO3, LONRF2, LPAR6, LPCAT2, LPGAT1, LRIG1, LRMDA, LRP3, LRP5, LRRC70, LRRC8C, LRRCC1, LRRN3, LRRTM2, LSMEM1, LSP1, LST1, LTBP3, LTBP4, LUM, LVRN, LXN, LY6G5B, LY75, LYN, LYRM9, LYVE1, LYZ, MACF1, MACIR, MAD1L1, MAF1, MAFF, MAFK, MAGOH, MAL2, MAMDC2, MAN2A2, MAN2C1, MANSC1, MAOA, MAOB, MAP1LC3A, MAP3K11, MAP3K20, MAP3K8, MAP4, MAP7D1, MAPK10, MAPT, MARCHF1, MARCHF2, MARK1, MAST3, MAST4, MATN2, MB21D2, MBNL3, MBOAT1, MCAM, MCF2L, MCL1, MCM7, MCOLN1, MCOLN3, MCUR1, MECOM, MEF2C, MEGF8, MEOX1, MEOX2, MESP1, MFNG, MGAT4A, MGLL, MGMT, MGP, MGST2, MID1, MIDEAS, MIDN, MLF1, MLKL, MLLT6, MLXIPL, MMP28, MMP9, MMRN2, MN1, MNDA, MOB2, MOB3B, MPDZ, MPEG1, MPHOSPH8, MPZ, MRAS, MRGPRF, MS4A4A, MS4A6A, MS4A7, MSC, MSH5, MSRB2, MT1M, MT1X, MTARC1, MTMR12, MTURN, MTUS1, MUSTN1, MX1, MXI1, MXRA5, MYADM, MYCT1, MYEOV, MYH1, MYH10, MYH2, MYL9, MYLIP, MYO16, MYO1C, MYO5C, MYOC, MYOM1, MYRIP, N4BP2, N4BP2L2, NAALAD2, NAB1, NAP1L4, NCF2, NCF4, NCKAP5, NDEL1, NDNF, NDRG1, NDRG2, NDUFB7, NECAB1, NEDD4L, NEDD9, NEIL1, NEK7, NES, NET1, NEURL1B, NFATC1, NFE2L3, NFIA, NFIB, NFKB2, NFKBIA, NFKBIZ, NINJ1, NINJ2, NIPSNAP3B, NISCH, NIT1, NKG7, NLGN1, NLGN4X, NLRC3, NLRP3, NME3, NMI, NMT2, NNAT, NOCT, NOSTRIN, NOTCH1, NOTCH3, NOTCH4, NOX4, NPR3, NPTX2, NPY1R, NPY5R, NQO1, NR1D2, NR1H2, NR3C1, NR3C2, NR4A1, NR4A2, NRBP2, NRIP1, NSMCE4A, NSUN6, NTAN1, NTM, NTN4, NTRK2, NUB1, NUCB1, NUDT14, NXF1, OCEL1, OGA, OGN, OLFML2A, OPTN, OR51E1, ORMDL3, OSBPL2, OSCP1, OSGIN2, OXCT1, P2RY13, P2RY14, PABPC4L, PALD1, PALM, PALMD, PAN3, PARP14, PATJ, PBX1, PBXIP1, PC, PCBP2, PCDH12, PCDH17, PCDH9, PCDHB14, PCDHB15, PCDHB16, PCED1B, PCF11, PCLO, PCMTD1, PCOLCE2, PCSK5, PDE2A, PDE4B, PDE9A, PDGFA, PDGFB, PDLIM1, PDZD2, PEAR1, PECAM1, PEG3, PELI1, PELI2, PEPD, PER1, PER2, PEX6, PFKFB1, PFKFB3, PGAP4, PGCKA1, PGM5, PHACTR3, PHF10, PHF2, PHGDH, PHKA2, PHKB, PHLDA1, PHLDB1, PHLDB2, PHLPP1, PHYHD1, PHYKPL, PI16, PID1, PIGA, PIK3C2B, PIK3R3, PILRB, PIM1, PIP4K2C, PISD, PJA1, PJVK, PKD1L2, PKDCC, PKN3, PKNOX2, PKP4, PLA2G4A, PLA2G4C, PLA2G7, PLAAT1, PLAAT4, PLAC9, PLBD1, PLCG2, PLCL1, PLD3, PLD6, PLEK, PLEKHG1, PLEKHG3, PLEKHG6, PLEKHM3, PLIN4, PLK2, PLK3, PLLP, PLOD2, PLPP1, PLVAP, PLXDC1, PLXDC2, PMAIP1, PMEPA1, PNMA8B, PNRC1, PODXL, POLI, POLR2I, POLR3GL, POP5, POSTN, POU2AF3, POU2F1, POU6F1, PPFIBP2, PPM1D, PPP1R13B, PPP1R14A, PPP1R15A, PPP1R16A, PPP1R16B, PPP1R1B, PPP1R36, PPP1R9A, PPP2R1B, PPP3CB, PRAG1, PRDM1, PRELP, PRICKLE2, PRIMA1, PRKAR2B, PRKCD, PRKCH, PRKD2, PRR5, PSMB9, PTGDS, PTGER4, PTGS2, PTMS, PTPN6, PTPRB, PTPRC, PTPRE, PTPRF, PTPRS, PXDC1, PYGL, PYGM, PYROXD2, RAB11FIP1, RAB2B, RAB33B, RALGAPA1, RALGDS, RAMP3, RAPGEF4, RAPGEF5, RARRES1, RARRES2, RASD1, RASGRP2, RASGRP3, RASL12, RASSF2, RASSF9, RBCK1, RBM20, RBMS3, RBP1, RBP7, RBPMS, RBPMS2, RCBTB2, RCSD1, RDH5, REL, RELL1, RERG, RERGL, RETREG3, REX1BD, RFTN1, RFWD3, RGCC, RGL1, RGL2, RGN, RGS1, RGS11, RGS16, RGS22, RGS3, RGS5, RGS7BP, RHOB, RHOQ, RHOU, RHOXF1, RILPL2, RIMKLB, RLF, RNASE1, RNASE6, RNASET2, RND1, RNF128, RNF130, RNF141, RNF144A, RNF150, RNF157, RNF166, RNF180, RNF19B, ROBO3, ROBO4, RPGR, RPH3AL, RRAD, RRAGC, RRAGD, RRAS, RSAD2, RTN1, RUNDC3B, RUNX1T1, RUNX3, RYBP, RYR1, S100A8, S100A9, S100B, S1PR1, SAA4, SAMD4A, SAMSN1, SANBR, SASH1, SAT2, SATB1, SAV1, SCAPER, SCARA5, SCHIP1, SCIN, SCMH1, SCN4A, SCN4B, SCN9A, SCUBE2, SDHC, SDSL, SEC14L1, SEL1L2, SEL1L3, SELE, SELENBP1, SELENOP, SELENOW, SEMA3B, SEMA3C, SEMA3G, SEMA4C, SEMA6A, SEPTIN4, SERTAD1, SERTAD3, SERTAD4, SESTD1, SFRP1, SFRP2, SFRP4, SGCG, SGK1, SGK2, SGK3, SGMS1, SH3BGR, SH3BGRL2, SH3BP5, SH3KBP1, SHANK3, SHC2, SHE, SHROOM4, SHTN1, SIDT1, SIGIRR, SIGLEC1, SIK1, SIK2, SIN3B, SIPA1, SIPA1L2, SIVA1, SIX1, SKA2, SKI, SKP1, SLC14A1, SLC15A3, SLC16A14, SLC19A3, SLC22A5, SLC24A3, SLC25A10, SLC25A16, SLC25A25, SLC25A28, SLC25A37, SLC29A1, SLC29A4, SLC2A3, SLC2A8, SLC31A2, SLC40A1, SLC44A2, SLC46A3, SLC6A16, SLC7A10, SLC9A8, SLCO4A1, SLFN11, SLU7, SMAD7, SMAP2, SMARCA2, SMARCC2, SMTN, SNCG, SNRK, SNTG2, SNX10, SNX15, SOCS1, SOCS2, SOCS3, SORBS1, SORL1, SOWAHA, SOX17, SOX18, SOX7, SP2, SPACA6, SPACA9, SPAG17, SPARCL1, SPATA7, SPATA9, SPINK5, SPP1, SPSB1, SPTAN1, SPTBN1, SPX, SRGN, SRSF4, SRSF5, SSBP3, SSH1, SSPN, ST3GAL6, ST6GALNAC2, ST6GALNAC3, ST8SIA4, STAB1, STAG2, STARD10, STARD13, STARD8, STARD9, STAT5A, STEAP4, STK35, STK40, STOX2, STX11, STX7, STX8, SUCLG1, SUCNR1, SULF2, SULT1A1, SULT1A2, SUN1, SUN2, SVBP, SYBU, SYK, SYNGR2, SYNJ2BP, SYNM, SYNPO, SYNPO2, SYTL2, SYTL4, TACC1, TACC2, TAGAP, TAMALIN, TAP1, TAPBPL, TBC1D17, TBC1D2B, TBC1D9, TBX5, TCF4, TCF7L1, TCIM, TDRD7, TEAD3, TESC, TESK1, TFDP2, TFEB, THBD, THBS4, THRB, THSD7A, THSD7B, TICAM1, TIE1, TIFA, TIMP4, TINAGL1, TINF2, TIPE1, TK2, TLCD2, TLCD4, TLE2, TLE3, TLE5, TLN1, TLN2, TLNRD1, TLR1, TLR2, TLR3, TLR5, TM4SF1, TM4SF18, TM6SF1, TMBIM1, TMCC3, TMEM100, TMEM131L, TMEM132C, TMEM138, TMEM139, TMEM163, TMEM176A, TMEM176B, TMEM178A, TMEM182, TMEM200B, TMEM204, TMEM218, TMEM256, TMEM37, TMEM71, TMEM74B, TMEM88, TMTC1, TNFAIP2, TNFAIP3, TNFAIP6, TNFAIP8, TNFRSF10D, TNFRSF1B, TNFRSF25, TNFRSF4, TNFSF10, TNFSF12, TNFSF13B, TNFSF9, TNIP1, TNMD, TNN, TNNC2, TNNT3, TNS1, TNS2, TNS3, TOR4A, TOX2, TPD52, TPD52L1, TPP1, TPPP, TPPP3, TPRG1, TPST2, TRAF5, TRARG1, TRDN, TREM1, TRIB1, TRIL, TRIM6, TSC22D1, TSC22D2, TSHZ1, TSHZ2, TSPAN15, TSPAN18, TSPAN4, TSPAN7, TSTD1, TTC39A, TTC7B, TTYH1, TUBB2B, TUBG2, TUFT1, TULP4, TWIST1, TXNIP, TYRO3, TYROBP, UBA7, UBALD2, UBL3, UGCG, UGT2B4, ULK1, ULK2, UPK1A, UPP1, UQCC3, UROD, USP4, USP8, USPL1, UVRAG, VAMP2, VAMP8, VCAM1, VEGFB, VEZF1, VIPR1, VLDLR, VNN2, VPS37B, VPS72, VPS8, VSIG10, VSIG4, VSIR, VWA5A, VWF, WASF2, WBP1L, WDPCP, WNK1, WNT11, WNT2B, WSB1, WTAP, WWC2, WWC3, WWP1, XAF1, YBX2, YIPF3, YPEL2, YPEL3, ZBTB10, ZBTB20, ZBTB4, ZC3H12A, ZC3H12D, ZC3H6, ZC3HAV1, ZFAND5, ZFHX3, ZFP36, ZFP36L1, ZFP36L2, ZFPM2, ZFYVE21, ZGPAT, ZHX2, ZMAT1, ZMYND12, ZNF136, ZNF182, ZNF185, ZNF267, ZNF275, ZNF331, ZNF34, ZNF362, ZNF385A, ZNF395, ZNF410, ZNF415, ZNF423, ZNF44, ZNF442, ZNF521, ZNF541, ZNF575, ZNF600, ZNF611, ZNF706, ZNF827, ZSCAN16, ZSCAN18

Column: mmc6.xlsx-Supplementary_Table_IRF1_Change-TABLE_S6
Caption: limited to, inflammatory genes such as the aforementioned IRF1, CCL2, CCL8, IL6, and IL8 (**Table S5**)  Table S5. Genes Differentially Expressed in IRF1-ASC Adipocytes versus rtTA-ASC-Adipocytes, Related to Figure 2
Genes (201): ACTA2, ADAR, AGRN, AGTPBP1, AK4, ANGPTL1, APOL1, APOL3, ARB2A, ATXN7L1, BST2, BTBD6, C11orf96, C1S, C3orf70, CACHD1, CAMK2N1, CARD16, CCL2, CCL5, CCNG1, CD52, CFB, CHI3L2, CLCA2, CMPK2, CMTR1, CXCL1, CXCL10, CXCL12, CXCL6, CXCL9, CYCS, DDX60, DDX60L, DHX58, DTNA, DTX3L, EBP, EEF1A1, EEF2, EIF2AK2, EIF2S3, EIF3L, EIF4EBP2, EPHA4, EPSTI1, FABP7, FBL, FBN1, FBXO6, FNDC4, GBP1, GBP3, GLDN, GLYCTK, GPR137B, GSTA1, GXYLT2, H1-0, H2AZ2, H2BC12, H3C4, HELZ2, HERC5, HERC6, HES4, HLA-A, HLA-B, HLA-C, HLA-DPA1, HLA-DRB1, HLA-E, HLA-F, HOXB6, IFI16, IFI27, IFI35, IFI44, IFI44L, IFI6, IFIH1, IFIT1, IFIT2, IFIT3, IFIT5, IFITM1, IGF1, IGFBP5, IRF7, IRF9, ISG15, IZUMO4, KDM3A, KIDINS220, LAP3, LBP, LGALS3BP, LRBA, LTF, LY6E, MTURN, MX1, MX2, MXRA5, MYD88, NACA, NDC80, NLRC5, NMI, NOP53, NPC2, NT5DC1, NT5E, OAS1, OAS2, OAS3, OASL, PABPC4, PARP12, PARP14, PARP9, PDSS2, PHF11, PLA2G12A, PLA2G2A, PLAAT4, PLEKHA4, PLSCR1, PNPT1, PPM1K, PSMB8, PSMB9, PSME1, RACK1, RBM3, RFLNB, RIGI, RNF213, RPL11, RPL13, RPL14, RPL22, RPL27A, RPL31, RPL5, RPS14, RPS16, RPS21, RPS24, RPS3, RRAGD, RSAD2, RTP4, SAMD9, SAMD9L, SERPINA3, SERPING1, SGCD, SHFL, SHISA5, SLC15A3, SLC47A1, SLFN5, SP110, STAT1, STAT2, STC1, SV2A, TAP1, TAP2, TCF7L2, TENT5A, TF, TLCD2, TLR3, TM7SF2, TMEM140, TMEM97, TNFAIP6, TNFRSF10D, TNFSF10, TNFSF13B, TRAK2, TRIM14, TRIM22, TRIM25, TRIM5, TXNDC16, UBA52, UBA7, UBE2L6, VEGFD, XAF1, ZBTB20, ZC3HAV1, ZCCHC2, ZDHHC2, ZNF106, ZNF436, ZNFX1

Column: mmc4.xlsx-adipose_subqd_difference_1_7fol-Table_S3
Caption: SVFs, providing a conservative estimate for the fraction of genes with an adipocyte origin (**Table S3**)  Table S3. Genes with Higher Expression in Primary Adipocytes and Differentiating ASC Adipocytes versus SVF, Related to Figure 1
Genes (918): A2M, AAMDC, ABCA3, ABCA5, ABCC6, ABHD1, ABHD14B, ACAD9, ACADL, ACKR1, ACOT4, ACSM5, ACSS3, ACVR1C, ADAMTS18, ADCY6, ADGRF5, ADGRL1, ADH1C, ADHFE1, ADIRF, ADRA2A, ADRB1, ADRB2, AGL, AHNAK, AIG1, AKAP1, AKR7A3, ALDH1A1, ALDH2, ALDH4A1, ALDH5A1, ALDH6A1, ALDOC, ALOX5AP, ALPK3, AMIGO2, AMOT, AMOTL2, ANG, ANGPT1, ANK3, ANKDD1A, ANKRD30A, ANKRD46, ANKS1A, ANO3, ANOS1, APBB2, APOLD1, AQP1, AQP7, AR, ARAF, ARC, ARHGAP10, ARHGAP31, ARHGAP42, ARHGAP5, ARHGDIB, ARHGEF28, ARHGEF37, ARHGEF40, ARHGEF6, ARID5A, ARL5B, AS3MT, ASAP2, ASPN, ASPNAT, ATF3, ATF7IP, ATG14, ATP1A2, ATP6V0E2, ATP9A, ATXN1, ATXN1L, AVPI1, AZGP1, B3GNT5, B4GALT6, BAZ2B, BCL3, BCLAF3, BGLAP, BHLHE40, BHMT2, BIRC3, BMP2, BOK, BRD2, BSDC1, BTBD6, BTG2, C11orf96, C14orf180, C16orf89, C1QA, C1QTNF7, C1orf115, C1orf198, C1orf226, C22orf39, C5AR1, C8orf34, CAB39L, CACHD1, CADM1, CADM2, CALB2, CALCOCO1, CALM1, CAP2, CASQ1, CASQ2, CAVIN2, CC2D1B, CCDC107, CCDC125, CCDC170, CCDC178, CCDC28A, CCDC3, CCDC50, CCDC68, CCDC69, CCDC85A, CCL2, CCL8, CCNL1, CD14, CD163, CD200, CD34, CD83, CDC42BPA, CDC42BPB, CDK5RAP3, CDKN2B, CEBPA, CEMIP2, CEP112, CEP126, CETP, CFAP70, CFD, CFLAR, CH25H, CHD1, CHD7, CHID1, CHIT1, CIB2, CIDEA, CLDND2, CLEC1A, CLK1, CLMP, CLSTN2, CLU, CMTM8, CNOT12, CNTN6, COBLL1, COL15A1, COLEC11, COPG2, COPRS, COQ8A, COX7A1, CPEB3, CPED1, CPM, CPNE2, CREBRF, CRELD1, CRY1, CRY2, CRYAB, CRYBG3, CSF3, CSN1S1, CSNK2A2, CSPG4, CSRNP1, CSTA, CTF1, CTIF, CTPS2, CTTNBP2, CUEDC1, CWF19L2, CX3CL1, CXCL10, CXCL14, CXCL2, CXCL3, CXCL8, CXCL9, CYB561A3, CYB5D1, CYP46A1, CYP4B1, CYP4X1, CYP4Z1, DAAM1, DAAM2, DAB2IP, DACH1, DAPK2, DDAH2, DDR2, DEFB1, DEFB132, DENND2D, DEPP1, DGAT1, DGKZ, DHDDS, DHRS1, DHRS3, DHRS9, DIAPH2, DICER1, DIPK1A, DIS3L, DLC1, DLEC1, DLG1, DMD, DMGDH, DMRT2, DMTN, DNAJA4, DNAJB1, DNAJB6, DOCK6, DOCK8, DPT, DPY19L2, DSG2, DUSP22, DYNLT5, DZIP1L, EBF1, EBLN2, ECHDC3, ECM2, ECSCR, EFCAB12, EFEMP1, EFNA1, EFNA5, EFNB2, EFS, EGFL6, EGR3, EHD1, EHD2, EHHADH, EIF4A2, ELF1, ELMOD3, ELP3, EML3, EMP1, ENPP1, ENPP3, ENPP4, EOGT, EPAS1, EPB41L1, EPB41L2, EPB41L4B, EPB42, EPHX1, EPHX2, EPS15, ERAP1, ERAP2, ERBB4, EREG, ERO1B, ESRRG, ESYT1, ETS2, F11R, F13A1, F8, FADS3, FAH, FAM107B, FAM110C, FAM13A, FAM149A, FAM184A, FAM234A, FAM241B, FAT2, FBXL5, FBXW4, FCN2, FEZ2, FGF1, FILIP1L, FKBP2, FLT1, FMNL2, FMO2, FMO3, FMOD, FNBP1L, FNIP2, FOSL2, FOXJ3, FOXN3, FOXO1, FREM1, FRY, FSTL3, FUT1, FXYD1, GAB2, GABRE, GADD45B, GARRE1, GAS2L1, GASK1B, GATA3, GATB, GBP1, GCHFR, GCOM1, GDA, GDPD5, GFOD1, GJA1, GKAP1, GLCCI1, GLYAT, GNAI1, GNAL, GPBP1, GPC3, GPC5, GPI, GPLD1, GPR146, GPR155, GPR34, GPRC5C, GPX3, GRIPAP1, GRK3, GRTP1, GSDMB, GSE1, GTF2B, GYG2, GYS2, HAS1, HBEGF, HBP1, HCLS1, HDHD3, HECTD3, HECW2, HELB, HEPACAM, HES1, HIP1, HIPK2, HIRA, HIVEP2, HLA-DQA1, HMBOX1, HMGB1, HOGA1, HOOK2, HRCT1, HSD17B1, HSPA12A, HSPA1A, HSPA1B, HSPA6, HSPB6, HSPB7, HSPB8, HYCC2, HYI, ICAM1, ICAM4, IDNK, IER5, IFFO2, IFIT2, IFIT3, IFT54, IGFBP2, IL6, INHBB, INPP5K, IQSEC1, IRF1, IRF8, IRS2, ITGA7, ITGB1BP1, ITPKC, ITSN1, IVNS1ABP, JMJD1C, KANK4, KAT2B, KAZN, KCNB1, KCNE3, KCNJ8, KDM3B, KDM6B, KIAA0040, KIF1C, KLB, KLF10, KLF4, KLF8, KLF9, KLHDC10, KLHL15, KLHL24, KLHL31, KLHL5, KMT5B, LAIR1, LENG8, LEP, LGMN, LGR4, LHCGR, LHPP, LIMCH1, LIMS2, LIPE, LITAF, LMCD1, LMO3, LONRF2, LPAR6, LPGAT1, LRIG1, LRMDA, LRP3, LRP5, LRRCC1, LRRN3, LSMEM1, LVRN, LYN, LYRM9, MACF1, MACIR, MAD1L1, MAFF, MAL2, MAMDC2, MAN2A2, MAOA, MAOB, MAP1LC3A, MAP3K20, MAP3K8, MAP4, MAP7D1, MAPK10, MAPT, MARCHF2, MARK1, MAST3, MAST4, MATN2, MBNL3, MCAM, MCL1, MCUR1, MEF2C, MEGF8, MESP1, MGAT4A, MGLL, MGP, MGST2, MID1, MLKL, MLXIPL, MN1, MPDZ, MPHOSPH8, MPZ, MRAS, MSC, MSH5, MSRB2, MT1M, MT1X, MTARC1, MTMR12, MTURN, MTUS1, MXRA5, MYEOV, MYH1, MYH10, MYH2, MYL9, MYLIP, MYO16, MYO1C, MYOM1, N4BP2, NAALAD2, NAB1, NAP1L4, NDEL1, NDRG1, NDRG2, NDUFB7, NECAB1, NEDD4L, NEDD9, NEK7, NET1, NFATC1, NFIA, NFIB, NFKB2, NFKBIA, NFKBIZ, NIPSNAP3B, NIT1, NLGN1, NLGN4X, NLRP3, NMI, NMT2, NNAT, NOCT, NOSTRIN, NOTCH1, NOX4, NPR3, NPTX2, NPY1R, NPY5R, NQO1, NR1D2, NR3C1, NRBP2, NRIP1, NSMCE4A, NSUN6, NTM, NTRK2, NUB1, NUDT14, OCEL1, OGA, OPTN, ORMDL3, OSBPL2, OSCP1, OSGIN2, OXCT1, PALM, PALMD, PARP14, PATJ, PBX1, PC, PCDH17, PCDH9, PCF11, PCLO, PCMTD1, PCOLCE2, PCSK5, PDLIM1, PDZD2, PEG3, PELI1, PEPD, PER1, PEX6, PFKFB1, PFKFB3, PGAP4, PGCKA1, PHACTR3, PHF10, PHGDH, PHKA2, PHKB, PHLDA1, PHLDB1, PHLDB2, PHYKPL, PIGA, PIK3C2B, PIK3R3, PILRB, PISD, PJA1, PJVK, PKD1L2, PKDCC, PKNOX2, PKP4, PLA2G4A, PLAAT1, PLAC9, PLBD1, PLCL1, PLD6, PLEKHG6, PLEKHM3, PLIN4, PLOD2, PLPP1, PMEPA1, PODXL, POLI, POLR3GL, POP5, PPFIBP2, PPP1R14A, PPP1R15A, PPP1R16A, PPP1R1B, PPP1R36, PPP1R9A, PPP2R1B, PPP3CB, PRAG1, PRDM1, PRELP, PRICKLE2, PRKAR2B, PRKCD, PRR5, PTGER4, PTPRB, PTPRF, PTPRS, PXDC1, PYGL, PYGM, PYROXD2, RAB33B, RALGAPA1, RAPGEF4, RAPGEF5, RARRES2, RASD1, RASGRP3, RBM20, RBMS3, RBP1, RBPMS, RBPMS2, RCBTB2, RDH5, REL, RERG, RFWD3, RGCC, RGN, RGS11, RGS16, RGS22, RGS3, RGS5, RGS7BP, RHOB, RHOQ, RHOU, RHOXF1, RIMKLB, RLF, RND1, RNF128, RNF130, RNF141, RNF150, RNF157, RNF180, RPGR, RRAGC, RRAGD, RRAS, RSAD2, RTN1, RUNDC3B, RYBP, S100B, SAA4, SAMD4A, SANBR, SATB1, SAV1, SCAPER, SCIN, SCMH1, SCN4A, SCN9A, SDHC, SDSL, SEL1L2, SELE, SELENBP1, SEMA3B, SEMA3C, SEMA3G, SERTAD1, SESTD1, SFRP2, SFRP4, SGCG, SGK2, SGK3, SGMS1, SH3BGR, SH3KBP1, SHANK3, SHE, SHTN1, SIK2, SIX1, SKA2, SKI, SKP1, SLC14A1, SLC19A3, SLC22A5, SLC24A3, SLC25A10, SLC25A16, SLC25A25, SLC29A1, SLC29A4, SLC2A3, SLC31A2, SLC46A3, SLC7A10, SLU7, SMARCA2, SNCG, SNRK, SNTG2, SNX10, SOCS1, SOCS3, SORBS1, SOWAHA, SPACA6, SPACA9, SPAG17, SPARCL1, SPATA7, SPATA9, SPINK5, SPSB1, SPTAN1, SPTBN1, SPX, SRSF4, SRSF5, SSH1, SSPN, ST3GAL6, ST6GALNAC2, STAG2, STARD13, STARD8, STAT5A, STK35, STK40, STOX2, STX11, STX7, STX8, SUCLG1, SULT1A1, SULT1A2, SUN2, SYBU, SYNGR2, SYNJ2BP, SYNM, SYNPO, SYNPO2, SYTL4, TACC1, TACC2, TBC1D9, TCF7L1, TDRD7, TEAD3, TESK1, TFDP2, THRB, THSD7A, THSD7B, TIE1, TIFA, TIMP4, TK2, TLCD2, TLCD4, TLE2, TLE3, TLN1, TLN2, TLR1, TLR3, TMBIM1, TMEM100, TMEM131L, TMEM132C, TMEM138, TMEM139, TMEM178A, TMEM182, TMEM218, TMEM256, TMEM37, TMTC1, TNFAIP3, TNFAIP6, TNFAIP8, TNFRSF10D, TNFSF10, TNFSF9, TNIP1, TNMD, TNNC2, TNS1, TNS2, TNS3, TPD52L1, TPPP, TPRG1, TPST2, TRARG1, TRDN, TRIB1, TRIM6, TSC22D2, TSHZ2, TSPAN15, TSTD1, TTC39A, TTC7B, TTYH1, TUBB2B, TUBG2, TUFT1, TULP4, TYRO3, UBL3, UGCG, UGT2B4, ULK1, ULK2, UPK1A, UROD, USP4, USP8, USPL1, UVRAG, VEGFB, VLDLR, VPS8, WBP1L, WDPCP, WNK1, WNT2B, WTAP, WWC2, WWP1, YBX2, YPEL2, ZBTB10, ZBTB20, ZC3H12A, ZC3H6, ZC3HAV1, ZFAND5, ZFHX3, ZFP36, ZMAT1, ZMYND12, ZNF136, ZNF182, ZNF267, ZNF331, ZNF385A, ZNF410, ZNF415, ZNF423, ZNF44, ZNF442, ZNF541, ZNF600, ZNF611, ZNF706, ZNF827, ZSCAN16

Column: mmc5.xlsx-Sheet1-Table_S4
Caption: large portion of genes overexpressed in obese individuals from this dataset (1.7-fold, 0.1% FDR) (**Table S4**)  Table S4. Genes with at Least 1.7-Fold Higher Abundance in Obese versus Lean Individuals at a 0.1% False Discovery Rate, Related to Figure 1
Genes (301): ABCC1, ACKR1, ACTA2, ADM, AEBP1, AIF1, ALCAM, ALDH1A3, ALOX5AP, ANGPT2, AOX1, APOD, APOL1, AQP3, ARHGAP4, ARHGDIB, ARPC1B, ATF3, ATRN, AXL, BAX, BCL2A1, BHLHE40, BMP6, BST1, BTN3A2, C1QB, C1R, C1S, CA12, CADM3, CALD1, CCL14, CCL2, CCL3, CCL4, CCL8, CCN2, CCN5, CD14, CD163, CD44, CD48, CD52, CD53, CD74, CD9, CD93, CDH11, CDH13, CDH5, CDKN1A, CFB, CFH, CHI3L2, CHST15, CHST2, CHSY1, CKS2, CLEC2B, CLEC3B, CLIP2, COL16A1, COL1A1, COL1A2, COL3A1, COL6A1, COL6A2, CPVL, CTSK, CXCL1, CXCL12, CXCL2, CXCL3, CXCL8, CYP1B1, CYP7B1, DOK2, DPYSL2, DPYSL3, DUSP2, DUSP5, DUSP7, DZIP1, EDNRB, EFNB2, EGR2, ELN, EMP3, ENG, ENPP2, ERG, EXT2, F13A1, F2R, FBN1, FCER1G, FCGR2A, FCGR3A, FEZ1, FGF1, FGF7, FGL2, FLI1, FLNC, FMO3, FN1, FRMD4B, FSCN1, FYN, GAS6, GATA2, GBP1, GCLM, GDF10, GEM, GMFG, GPC4, GPNMB, GPR137B, GPR183, GPSM3, GRK5, HBEGF, HEG1, HLA-A, HLA-DPA1, HLA-DPB1, HLA-DRA, HLA-DRB1, HLA-DRB4, HLA-E, HMOX1, HSD11B1, HSPA1A, HSPA6, IER3, IFI27, IFI30, IFIT3, IFITM1, IGFBP2, IGFBP3, IGFBP4, IGFBP6, IGL, IL15, IL18, IL1B, IL1RN, IL4R, IL6, IRF1, ISG15, ITGA5, ITGB2, ITGB5, JAM3, JCHAIN, KCND2, KCTD12, KRT7, LAPTM5, LCP1, LDLR, LHFPL2, LRRFIP1, LUM, LYZ, MAFF, MALL, MAN2A1, MAP3K8, MEOX1, MFAP5, MFGE8, MMP9, MRC1, MSC, MSX1, MXRA5, MYC, MYO10, MYO1B, MYOF, NFKBIA, NNMT, NOTCH3, NR4A1, NR4A2, NR4A3, OBSL1, OLFM1, OLFML1, OLFML2B, OSMR, PALLD, PCGF2, PDGFA, PDGFB, PDGFRB, PDIA5, PDLIM1, PECAM1, PEMT, PFAS, PFKP, PHLDA2, PLA2G2A, PLAAT4, PLAU, PLAUR, PLEK, PLSCR1, POSTN, PPBP, PPP1R15A, PROS1, PRRX1, PRSS23, PSMB8, PTGDS, PTGER4, PTGS2, PTPRB, PTPRD, PTPRZ1, RAC2, RASSF2, RCAN1, RENBP, RGS1, RGS16, RGS5, RNASE1, RND3, RRBP1, S100A4, S100A8, S100A9, SAMHD1, SCO2, SEC24D, SELE, SEPTIN4, SERPINB2, SERPINB8, SERPINE1, SHB, SLC16A3, SLC2A3, SLC7A1, SLIT2, SNAI2, SOCS2, SOCS3, SPP1, SRPX2, ST3GAL5, ST6GAL1, STX2, SVEP1, TAF1B, TAGLN, TBCD, TBX2, TEK, TES, TFRC, TGFB1, TGFB3, TGFBI, THBD, THBS1, THY1, TIAM1, TIMP1, TM4SF1, TMED3, TNC, TNFAIP3, TNFRSF11B, TNFRSF1B, TPM1, TPM2, TPSAB1, TPST1, TRAM2, TRIB2, TSPAN7, TUBA1A, TUBB2B, TUSC3, TYROBP, UCHL1, UPP1, VCAN, VSIG4, VWF, WEE1, ZYX

Column: mmc5.xlsx-Sheet1-Unnamed_2
Genes (122): ACKR1, ADM, AIF1, ALOX5AP, APOD, ARHGDIB, ATF3, BCL2A1, BTN3A2, C1QB, CCL2, CCL4, CCL8, CD14, CD163, CD53, CD74, CD9, CD93, CDH13, CDH5, CHSY1, CPVL, CXCL1, CXCL2, CXCL3, CXCL8, DOK2, DPYSL3, DUSP2, DUSP5, DZIP1, EFNB2, EGR2, ENG, ENPP2, ERG, F13A1, F2R, FCER1G, FGF1, FGL2, FMO3, FN1, FRMD4B, GBP1, GEM, GMFG, HBEGF, HLA-DPA1, HLA-DPB1, HLA-DRA, HLA-DRB1, HLA-E, HSPA1A, HSPA6, IER3, IFI27, IFI30, IFIT3, IFITM1, IGFBP2, IL15, IL18, IL6, IRF1, ITGB2, JCHAIN, KCTD12, LAPTM5, LCP1, LDLR, LUM, LYZ, MAFF, MAP3K8, MEOX1, MMP9, MSC, MXRA5, MYC, NFKBIA, NOTCH3, NR4A1, NR4A2, PDGFA, PDGFB, PDLIM1, PECAM1, PLAAT4, PLEK, POSTN, PPP1R15A, PTGDS, PTGER4, PTGS2, PTPRB, RASSF2, RGS1, RGS16, RGS5, RNASE1, S100A8, S100A9, SELE, SEPTIN4, SLC2A3, SLC7A1, SOCS2, SOCS3, SPP1, TES, THBD, TM4SF1, TNFAIP3, TNFRSF1B, TSPAN7, TUBB2B, TYROBP, UPP1, VSIG4, VWF
